Paper: PMC8683407 (part 1 of 2)
Gene lists read by software from the paper's tables and supplementary files (Rummagene). Names were converted to human gene symbols, whatever the organism studied; row order is not kept.

Column: 41467_2021_27599_MOESM5_ESM.xlsx-Data_S3-Supplementary_Data_3_Genes_associated_with_each_diffusion_component
Caption: genes identified expression signatures associated with each diffusion component (Supplementary Fig. 11C, Supplementary Data **3**)  Dataset 3
Genes (1798): A2M, A2ML1, A4GALT, AARD, ABCA6, ABCB5, ABCC11, ABCG2, ABHD12, ABHD5, ABI3, ABLIM1, ACAT2, ACKR3, ACKR4, ACOD1, ACOT7, ACP2, ACP5, ACRBP, ACTB, ACTG2, ACTN2, ACVR1C, ACY3, ADA, ADAM19, ADAM22, ADAMDEC1, ADAMTS4, ADAMTS9, ADCYAP1, ADGRF1, ADGRF4, ADGRF5, ADH7, ADIRF, ADM, ADRA2C, ADTRP, AGPAT5, AGR2, AGRP, AGXT, AHI1, AHNAK2, AIF1, AIF1L, AIFM2, AIM2, AJAP1, AJUBA, AKAP12, AKAP6, AKR1B1, AKR1B10, AKR1B15, AKR1C1, AKR1C2, AKR1C3, AKR1D1, ALAS1, ALDH1A1, ALDH1A2, ALDH1A3, ALDH1B1, ALDH3A1, ALOX5AP, ALPK3, AMH, AMOTL2, ANGPTL4, ANK1, ANK3, ANKH, ANKRD18B, ANKRD22, ANKRD36B, ANKRD37, ANLN, ANXA1, ANXA10, ANXA2R, ANXA3, ANXA6, ANXA8, AOC1, AOPEP, APOBEC3A, APOBEC3B, APOBEC3G, APOC1, APOC2, APOD, APOE, APOL3, APOL4, AQP3, AQP9, ARAP2, ARC, AREG, ARG2, ARHGAP18, ARHGAP39, ARHGAP42, ARHGDIB, ARHGEF35, ARHGEF4, ARHGEF5, ARL4D, ARMC9, ARMCX2, ARMCX6, ARPP21, ASAH1, ASB2, ASCL1, ASPH, ASPM, ASS1, ATF3, ATF5, ATF7IP2, ATOX1, ATP13A4, ATP1B1, ATP1B3, ATP5MC3, ATP6V0D2, AURKA, AURKB, AURKC, AVP, AVPI1, AVPR2, AXDND1, AXL, B3GNT7, B4GALT1, BAALC, BAG1, BAG3, BAIAP2L1, BAMBI, BANK1, BATF, BCAR1, BCAS2, BCL2A1, BCL2L1, BCL2L14, BDKRB1, BEX1, BEX3, BHLHE41, BIK, BIRC3, BIRC5, BLVRA, BLVRB, BMP2, BMP7, BNIP3, BNIP3L, BPIFB1, BPIFB2, BSPRY, BTLA, BYSL, C11orf86, C11orf96, C12orf75, C19orf33, C1QA, C1QB, C1QC, C1R, C1S, C1orf116, C1orf21, C1orf53, C1orf54, C1orf56, C2, C22orf42, C2CD4B, C3, C3AR1, C5AR2, C6orf132, C6orf141, C7, CA12, CA2, CACYBP, CADM1, CALCA, CALCRL, CALHM6, CALML3, CAMK2B, CAPG, CAV1, CAV2, CAVIN2, CAVIN3, CBR1, CBR3, CBX6, CCDC150, CCDC190, CCDC68, CCK, CCL1, CCL11, CCL13, CCL17, CCL18, CCL19, CCL2, CCL20, CCL21, CCL22, CCL23, CCL26, CCL3, CCL3L3, CCL4, CCL4L2, CCL5, CCL7, CCL8, CCN2, CCNA1, CCNA2, CCND1, CCND2, CCND3, CCR6, CCR7, CCRL2, CCSER1, CD14, CD160, CD163, CD177, CD1A, CD1B, CD1C, CD1E, CD2, CD200, CD207, CD24, CD247, CD27, CD274, CD300A, CD300E, CD36, CD38, CD3D, CD3E, CD3G, CD40, CD5, CD52, CD68, CD69, CD7, CD70, CD72, CD74, CD79A, CD79B, CD80, CD81, CD82, CD83, CD84, CD86, CD8A, CD8B, CD9, CDA, CDC20, CDC42EP3, CDC6, CDCA3, CDCA5, CDCA8, CDH13, CDH15, CDH17, CDK1, CDK5RAP2, CDKN1C, CDKN2A, CDKN2C, CDKN3, CDT1, CDX2, CEACAM5, CEACAM6, CEBPB, CEMIP, CENPF, CENPN, CENPW, CES1, CETP, CFAP210, CFAP251, CFAP73, CFAP95, CFB, CFD, CH25H, CHCHD10, CHI3L1, CHIT1, CHORDC1, CHRNA1, CITED2, CKAP2L, CKB, CKLF, CKMT1A, CKMT1B, CKS1B, CKS2, CLCA2, CLCA4, CLDN1, CLDN14, CLDN23, CLDN3, CLDN4, CLDN5, CLDN7, CLEC10A, CLEC12A, CLEC2B, CLEC2D, CLEC4C, CLEC4E, CLEC4F, CLEC5A, CLEC9A, CLGN, CLIC3, CLK1, CLMB, CLU, CMC1, CMPK2, CMSS1, CMTM7, CNFN, CNKSR3, COA6, COBLL1, COL17A1, COL6A1, COL6A2, COL9A3, COTL1, COXFA4L2, COXFA4L3, CPA3, CPA4, CPA5, CPLX2, CPNE3, CPVL, CRADD, CRB3, CRCT1, CREB5, CREG1, CRHBP, CRIP1, CRISP3, CRISPLD1, CRISPLD2, CRNN, CRTAM, CRYAB, CRYBA2, CRYBA4, CRYM, CSF1, CSF1R, CSF2, CSF3, CSRP2, CST3, CST6, CST7, CSTA, CSTB, CTH, CTLA4, CTNNAL1, CTSA, CTSB, CTSC, CTSD, CTSH, CTSK, CTSL, CTSS, CTSV, CTSW, CTSZ, CTTN, CTTNBP2, CX3CL1, CX3CR1, CXADR, CXCL1, CXCL10, CXCL11, CXCL12, CXCL13, CXCL14, CXCL17, CXCL2, CXCL3, CXCL5, CXCL6, CXCL8, CXCL9, CXCR3, CXCR4, CXCR6, CYB561A3, CYB5A, CYB5D2, CYBB, CYGB, CYP1A1, CYP1B1, CYP26A1, CYP27A1, CYP27B1, CYP4F11, CYP4F3, CYP7B1, CYSLTR2, CYSRT1, CYYR1, DAB2, DAB2IP, DAPL1, DAPP1, DAZL, DCN, DDC, DDIT3, DDIT4, DEFB1, DENND2C, DEPDC1, DEPP1, DERL3, DHCR7, DHFR, DHRS9, DIO2, DKK1, DLGAP2, DLGAP5, DLL1, DLL3, DLL4, DLX2, DLX5, DMD, DNAAF1, DNAH11, DNAJA1, DNAJA4, DNAJB1, DNAJB4, DNAJB9, DNAJC5B, DNAJC9, DNASE1L3, DNASE2, DNM3, DNPH1, DOK2, DOK5, DOK7, DPPA4, DPYSL3, DRAM1, DRC9, DSC3, DSG2, DSG3, DSP, DST, DTL, DUSP15, DUSP2, DUSP4, DUSP5, DUSP6, DUT, EBI3, EBP, ECM1, EDN1, EDNRB, EEIG1, EFHC2, EFNA1, EFNB1, EFR3B, EGFR, EGLN3, EGR1, EGR2, EGR4, EHF, EIF4A3, ELF3, ELOVL3, EMP1, EMP2, EN1, ENAH, ENHO, ENKUR, ENPEP, ENPP1, ENPP2, ENTHD1, ENTPD2, EOMES, EPCAM, EPHA2, EPHX1, EPN3, EPSTI1, EREG, ERICH1, ERICH3, ERRFI1, ESCO2, ESRP1, ESRP2, ETFB, EVA1C, EVPL, F13A1, F3, FABP3, FABP4, FABP5, FABP6, FADS1, FAM110A, FAM110C, FAM180A, FAM241B, FAM3B, FAT1, FBLN1, FBLN5, FBP1, FBXO17, FBXO2, FCAMR, FCAR, FCER1A, FCER1G, FCER2, FCGBP, FCGR1A, FCGR2A, FCGR2B, FCGR3A, FCN1, FCN2, FCRL2, FDCSP, FDX1, FERMT1, FFAR2, FFAR3, FGF5, FGF7, FGFBP1, FGFBP2, FGL2, FH, FHL1, FHL2, FIBCD1, FILIP1L, FJX1, FKBP11, FKBP15, FKBP4, FLRT3, FLT1, FLT3, FN1, FOCAD, FOLR2, FOS, FOSL1, FOXA3, FOXB1, FOXC1, FOXC2, FOXD4, FOXD4L1, FOXD4L6, FOXL2, FOXM1, FPR1, FPR2, FRMD6, FRMD7, FSCN1, FST, FSTL3, FTCD, FTL, FUCA1, FUT7, FXYD2, FXYD3, FYB1, FZD10, G0S2, GABRE, GABRP, GABRR1, GADD45A, GADD45B, GADD45G, GAL, GAL3ST4, GALC, GALM, GALR2, GAN, GAP43, GAST, GATA2, GATA3, GBP1, GBP2, GBP3, GBP4, GBP5, GCGR, GCHFR, GCLC, GCLM, GCNA, GCNT2, GCNT3, GCSAM, GCSH, GDA, GDF15, GEM, GGCT, GGH, GIMAP4, GIMAP7, GINS2, GIPC1, GIPR, GJA1, GJA4, GJB2, GJB3, GJB4, GJB5, GJB6, GLA, GLDN, GLIPR1, GLO1, GLRX, GLUL, GLYATL2, GM2A, GMEB1, GMNN, GNG11, GNG4, GNG7, GNL3, GNLY, GNPTAB, GP9, GPAT3, GPBAR1, GPC1, GPNMB, GPR146, GPR157, GPR158, GPR15LG, GPR160, GPR171, GPR183, GPR34, GPR35, GPR42, GPR65, GPR84, GPRC5A, GPX2, GPX3, GRAMD1A, GRAMD2B, GRN, GRP, GRSF1, GSN, GSTA1, GSTM3, GSTM4, GSTP1, GTSE1, GUCA2B, GULP1, GZMA, GZMB, GZMH, GZMK, GZMM, H1-0, H1-10, H1-2, H1-3, H2AC16, H2AC6, H2AC8, H2BC11, H4C3, HADH, HAMP, HAS1, HAS3, HBA1, HBA2, HBB, HBEGF, HBZ, HCAR2, HCAR3, HDC, HDGF, HELLS, HERC5, HERPUD1, HES1, HES2, HES4, HEXA, HEXB, HEY1, HILPDA, HJURP, HK2, HKDC1, HLA-A, HLA-B, HLA-DOB, HLA-DPB1, HLA-DQA1, HLA-DQA2, HLA-DQB2, HLA-DRB1, HLA-DRB5, HMG20B, HMGA2, HMGB2, HMGB3, HMOX1, HMSD, HOPX, HOXA10, HOXA5, HOXD11, HOXD13, HP, HPCAL1, HPD, HPGD, HPGDS, HPSE, HS3ST1, HS3ST2, HSD11B1, HSP90AA1, HSP90AB1, HSP90B1, HSPA1A, HSPA1B, HSPA2, HSPA5, HSPA6, HSPA8, HSPB1, HSPD1, HSPE1, HSPH1, HTR2B, HTR3A, HTRA1, HYKK, ID1, ID2, ID3, IDH1, IDH2, IDO1, IER3, IER5, IFI27, IFI35, IFI44, IFI44L, IFI6, IFIH1, IFIT1, IFIT2, IFIT3, IFITM1, IFITM2, IFITM3, IFNB1, IFNE, IFNG, IFNK, IFNL1, IGF1, IGFBP2, IGFBP3, IGFBP4, IGFBP5, IGFBP6, IGFBP7, IGFL2, IGFN1, IGLL5, IGLON5, IGSF6, IL10, IL12B, IL13RA2, IL18, IL19, IL1A, IL1B, IL1R2, IL1RN, IL2, IL20, IL22, IL22RA2, IL23A, IL24, IL27, IL2RA, IL32, IL33, IL33R, IL36G, IL36RN, IL3RA, IL4I1, IL6, IL7R, INAVA, INHBA, INSIG1, INSM1, IQANK1, IRF1, IRF4, IRF6, IRF8, IRX4, IRX5, ISG15, ISG20, ITGA2, ITGA2B, ITGA6, ITGAD, ITGB2, ITGB4, ITGB8, ITM2A, ITM2C, IZUMO4, JAG1, JAML, JCHAIN, JPT1, JSRP1, JUN, JUP, KCNE5, KCNK1, KCNK6, KCNMA1, KCNN3, KCNN4, KCNQ5, KCNS3, KCTD14, KIF19, KIF1A, KIF23, KIF26B, KIF2A, KIR2DL3, KIT, KLF2, KLF4, KLF5, KLK1, KLK10, KLK11, KLK12, KLRB1, KLRC1, KLRC2, KLRD1, KLRF1, KMO, KRT13, KRT14, KRT15, KRT16, KRT17, KRT18, KRT19, KRT36, KRT4, KRT5, KRT6A, KRT6B, KRT7, KRT78, KRT8, KRT81, KRTCAP3, L1TD1, LAD1, LAG3, LAIR1, LAMB3, LAMC2, LAMP1, LAMP3, LAMP5, LAYN, LCN2, LDHA, LDHB, LDLRAD4, LEP, LGALS2, LGALS3, LGALS3BP, LGALS7, LGMN, LHFPL2, LILRA4, LILRB4, LILRB5, LIM2, LIMA1, LIMCH1, LIPA, LMCD1, LMNA, LMNB1, LMO7, LPL, LRG1, LRRC25, LRRC8A, LRRN1, LRRN3, LSP1, LSR, LST1, LTB, LTK, LXN, LY6D, LY6E, LY6H, LY6K, LY75, LY9, LYNX1, LYPD2, LYPD3, LYVE1, LYZ, MACC1, MACROH2A2, MAFA, MAFB, MAGEA3, MAGEF1, MAL, MAL2, MALL, MANEAL, MAOA, MAOB, MAP1A, MAP1B, MAP3K13, MAP3K7CL, MAP6D1, MARCKSL1, MARCO, MAST4, MATK, MATN4, MB, MBOAT2, MCEMP1, MCM5, MDFI, MDK, MEDAG, MET, MFSD12, MFSD2A, MGLL, MGST1, MGST3, MISP, MKI67, MLF1, MLLT11, MME, MMP1, MMP10, MMP12, MMP13, MMP14, MMP19, MMP2, MMP3, MMP7, MMP9, MNDA, MNS1, MPZL1, MPZL2, MRC1, MRGPRX3, MRPL1, MRPL14, MRPL18, MRPS6, MS4A1, MS4A4A, MS4A6A, MS4A6E, MS4A8, MSC, MSR1, MSX1, MT1A, MT1E, MT1F, MT1G, MT1H, MT1M, MT1X, MT2A, MTHFR, MUC1, MUC21, MUC4, MUCL1, MX1, MX2, MYBL2, MYC, MYEOV, MYH14, MYL4, MYL9, MYO10, MYO1B, MYO5C, MYOM2, MZB1, N4BP2L1, NAA25, NAAA, NABP1, NAF1, NAV2, NAV3, NBN, NCAPH, NCBP3, NCCRP1, NCF1, NCKAP1, NCOA7, NCOR2, NEFH, NEFL, NEFM, NET1, NEURL3, NFASC, NFKBIA, NIBAN1, NIM1K, NIPAL1, NKG7, NKRF, NKX2-2, NKX6-1, NLRP3, NMB, NNMT, NOG, NOP58, NOPCHAP1, NOS1, NOTCH3, NOXO1, NPL, NPR1, NPTX1, NPTX2, NQO1, NR0B1, NR1H3, NR3C1, NR4A1, NR4A2, NRARP, NRG1, NRGN, NRN1, NRP1, NRP2, NSMAF, NT5C3A, NTRK2, NUB1, NUCB2, NUDC, NUDT8, NUF2, NUPR1, NUSAP1, NXPH4, NXT2, OAF, OAS1, OASL, OCIAD2, OCSTAMP, ODC1, OLAH, OLFM2, OLFML2B, OLFML3, OLIG2, OLR1, ORC6, OSGIN1, OSM, OSR2, OTOA, OXCT2, P2RY10, P2RY13, P2RY14, P2RY6, PABPC1, PADI2, PAG1, PAICS, PALLD, PAPPA, PARD3, PARP9, PASK, PAWR, PBK, PCLAF, PCLO, PCNA, PCSK1, PDCL3, PDGFA, PDK4, PDLIM1, PDLIM3, PDLIM4, PDPN, PDZK1IP1, PECAM1, PECR, PENK, PERP, PF4, PFN2, PGA4, PGAM2, PGAP1, PGAP4, PGF, PGLYRP2, PHEX, PHGDH, PHLDA1, PHLDA2, PHLDA3, PHLDB2, PI15, PI3, PIERCE2, PIGR, PIKFYVE, PIM1, PIM2, PIMREG, PITX1, PKIB, PKP1, PKP3, PLA2G2D, PLA2G7, PLAAT3, PLAAT4, PLAC1, PLAC8, PLAT, PLAU, PLAUR, PLBD1, PLD1, PLD3, PLD4, PLEK, PLEKHA5, PLEKHF1, PLIN2, PLIN4, PLK1, PLK2, PLN, PLOD2, PLPP1, PLPP2, PLPP3, PLTP, PMAIP1, PMCH, PMP22, PNMA1, PNOC, POGLUT1, POLB, POLQ, POLR1C, POLR1F, POLR1G, POLR1H, POPDC3, PORCN, POU2F2, PPA1, PPBP, PPFIBP1, PPIC, PPIF, PPL, PPM1K, PPP1R14A, PPP1R14B, PPP1R17, PPP1R27, PRAME, PRC1, PRDM16, PRDX1, PRDX2, PRDX6, PRF1, PRL, PRMT9, PROK2, PROM2, PRPS2, PRRG4, PRSS22, PRSS27, PRSS3, PRSS37, PRSS57, PRSS8, PRXL2A, PSAP, PSAT1, PSCA, PSD3, PSIP1, PSME2, PTCRA, PTGDS, PTGES, PTGIR, PTGR1, PTGS2, PTHLH, PTN, PTP4A3, PTPRD, PTPRN, PTPRS, PTPRZ1, PTTG1, PTX3, PYCARD, PYHIN1, RAB25, RAB27B, RAB36, RAB38, RAB3B, RAB42, RAB6B, RAB7B, RAB9A, RALA, RAMP1, RARB, RARRES1, RARRES2, RASD1, RASD2, RASGEF1B, RASGRF1, RASGRP3, RASIP1, RASSF10, RASSF4, RASSF6, RB1, RBMS3, RBP1, RBP4, RBP7, RCAN1, RCAN2, RCL1, RCSD1, RDH8, RDX, REG4, RELN, RETN, RETREG1, RFLNB, RFX4, RGCC, RGS1, RGS16, RGS18, RGS2, RGS5, RHCG, RHEX, RHOB, RHOD, RHOV, RIPOR2, RMDN3, RNASE1, RNASE2, RNASE6, RNASE7, RND3, RNF213, RNF223, RNF39, RORA, RPL39L, RRAD, RRM2, RSAD2, RSPO2, RTKN, S100A12, S100A13, S100A14, S100A16, S100A2, S100A4, S100A7, S100A7A, S100A8, S100A9, S100B, S100P, SAA1, SACK1A, SACK1B, SACK1C, SACK1H, SAG, SAMD9L, SBSN, SCARA5, SCARB2, SCD, SCEL, SCG2, SCG5, SCGB1D2, SCGB3A1, SCIN, SCNN1A, SCPEP1, SCT, SCX, SDC1, SDC2, SDC3, SDC4, SDF2L1, SDR16C5, SDS, SDSL, SEL1L3, SELE, SELENOP, SELL, SEMA4B, SEPHS1, SERPINA1, SERPINB1, SERPINB2, SERPINB3, SERPINB4, SERPINB5, SERPIND1, SERPINE1, SERPINE2, SERPINF1, SERPING1, SERPINH1, SFN, SFTA2, SFTPD, SGK1, SH2D1A, SH3RF2, SHCBP1, SHISA2, SHISA3, SHOX2, SIDT1, SINHCAF, SIRAL2, SIX1, SIX4, SLA, SLA2, SLAMF1, SLAMF7, SLAMF8, SLAMF9, SLC11A1, SLC16A6, SLC18A2, SLC1A2, SLC1A3, SLC20A1, SLC22A1, SLC25A19, SLC25A37, SLC25A4, SLC27A2, SLC27A3, SLC28A3, SLC2A1, SLC2A3, SLC30A10, SLC31A1, SLC32A1, SLC39A14, SLC39A8, SLC40A1, SLC44A1, SLC47A2, SLC5A3, SLC6A12, SLC6A13, SLC6A3, SLC6A5, SLC7A7, SLCO2B1, SLPI, SLURP1, SMAD3, SMARCA1, SMC4, SMIM14, SMIM22, SMOC1, SMOC2, SMOX, SMPD3, SMPDL3A, SNAI1, SNAI2, SNAP25, SNAPC1, SNCA, SNX10, SOCS1, SOCS2, SOD2, SOST, SOSTDC1, SOWAHC, SOX15, SOX2, SOX4, SOX7, SPANXD, SPARC, SPC25, SPIB, SPIDR, SPINK1, SPINK5, SPINK6, SPINK7, SPN, SPON2, SPP1, SPRING1, SPRR1B, SPRR2A, SPRR2D, SPRR2E, SPRR3, SPRY4, SQLE, SQOR, SQSTM1, SSTR2, STAP1, STAT1, STC1, STEAP1B, STEAP4, STMN1, SUCNR1, SULT1C2, SUSD4, SV2A, SYNE2, SYNGR2, SYP, SYT4, TAC1, TACSTD2, TAGAP, TAGLN3, TAP1, TBC1D4, TBX3, TCEAL5, TCEAL9, TCERG1L, TCF7L2, TCHH, TCL1A, TCN2, TCP1, TCTN3, TDO2, TDP2, TENT5A, TENT5B, TERF1, TESC, TEX30, TFAP2A, TFAP2C, TFB2M, TFF3, TFPI, TFPI2, TFRC, TGFA, TGFB2, TGFBI, TGM2, TGM3, THAP2, THAP4, THBD, THBS1, TIFAB, TIGIT, TIMD4, TIMP1, TIMP3, TINAGL1, TK1, TKTL1, TM4SF1, TM4SF19, TMC5, TMC8, TMEM106C, TMEM123, TMEM132A, TMEM138, TMEM140, TMEM141, TMEM14A, TMEM150C, TMEM163, TMEM171, TMEM176A, TMEM176B, TMEM273, TMEM40, TMEM54, TMEM61, TMEM97, TMIGD3, TMPRSS11B, TMPRSS11D, TMPRSS11E, TMPRSS4, TMSB10, TMSB4X, TMT1B, TNF, TNFAIP6, TNFRSF11B, TNFRSF12A, TNFRSF13C, TNFRSF18, TNFRSF4, TNFRSF9, TNFSF10, TNFSF11, TNFSF13B, TNFSF14, TNFSF15, TNFSF18, TNFSF4, TNFSF9, TNIP3, TOB1, TOP2A, TP63, TPBG, TPD52L1, TPH1, TPM2, TPPP3, TPRA1, TPSAB1, TPSB2, TPX2, TRABD2A, TRAF4, TRAFD1, TREM1, TREM2, TREML1, TREML4, TRH, TRIB2, TRIM28, TRIM29, TRIM7, TRMT5, TRNP1, TROAP, TRPM4, TSC22D1, TSKU, TSLP, TSPAN12, TSPAN13, TSPAN4, TSPAN6, TSPAN7, TTLL10, TUBA1A, TUBA1B, TUBA1C, TUBA3D, TUBA4A, TUBB, TUBB1, TUBB2A, TUBB2B, TUBB4B, TUSC3, TVP23A, TXN, TXNDC2, TXNIP, TXNRD1, TYMS, UBB, UBC, UBD, UBE2C, UBE2L6, UBE2M, UBE2S, UBE2T, UCHL1, UGDH, UGP2, UGT8, ULBP2, USP18, UTS2, VAMP5, VCAM1, VCAN, VGF, VIPR2, VMO1, VNN1, VNN2, VPREB3, VSIG4, VSNL1, VWA3B, WARS1, WDFY4, WDR72, WEE1, WFDC2, WNT4, WNT5A, WNT7B, WNT9A, WWTR1, XCL1, XCL2, XCR1, XIRP1, YWHAH, YWHAQ, ZBED2, ZBTB32, ZC3H11D, ZC3HAV1, ZDHHC19, ZFAND2A, ZFP36L2, ZNF114, ZNF165, ZNF331, ZNF345, ZNF367, ZNF638, ZNF683, ZNF77, ZP3, ZP4, ZWINT

Column: 41467_2021_27599_MOESM3_ESM.xlsx-Data_S1A_Fibroblast_DEgenes-gene
Caption: distinct repertoire of extracellular matrix (ECM) proteins (Fig. 2C–D, Supplementary Fig. 6A, Supplementary Data **1A**)  Dataset 1
Genes (502): A2M, ACTA2, ACTB, ACTG1, ACTN1, ACTN4, ADAMTS1, ADH1B, AEBP1, AKAP12, AKAP9, AKR1C1, AKR1C2, ALDH1A1, ALG14, ALOX5AP, ANK3, ANTXR1, AP1S2, APOE, ARC, AREG, ARHGAP5, ARHGDIB, ARL6IP1, ARSG, ASCL1, ASPN, ATF3, ATOX1, ATP1B1, AZIN1, BAG3, BATF, BBLN, BCL2A1, BDKRB1, BEX1, BGN, BIRC3, BMP2, BNIP3L, BPGM, BRD2, BRD9, BSG, BTG2, C1QTNF3, C3, C7, CACYBP, CADM1, CADM2, CALD1, CALM2, CALU, CAPZB, CAVIN3, CCDC80, CCL11, CCL2, CCL20, CCL4, CCL5, CCN1, CCN2, CCN5, CCNL1, CCR7, CD151, CD2, CD24, CD37, CD3D, CD3E, CD52, CD53, CD55, CD59, CD69, CD7, CD74, CD79A, CD9, CD99, CDC42EP3, CDH19, CDKN1C, CEMIP, CERCAM, CFD, CHL1, CHN1, CHORDC1, CHPF, CIRBP, CITED2, CLEC11A, CLEC2B, CLEC2D, CLIC4, CLK1, CLMP, CLU, CNKSR3, CNN1, CNN2, CNN3, CNOT6L, COL10A1, COL12A1, COL1A1, COL1A2, COL3A1, COL5A1, COL5A2, COL6A1, COL6A2, COL6A3, COL8A1, COMP, COTL1, COX17, COX6A1, COX6B1, COX7A2, COX7B, COXFA4L3, CREM, CRIP2, CRYAB, CSRNP1, CSRP1, CST1, CST3, CST7, CTHRC1, CTNNA1, CTSB, CTSC, CTSK, CXCL1, CXCL5, CXCL6, CXCL8, CXCR4, CYBA, CYP1B1, CYTIP, DCN, DDIT3, DEK, DEPP1, DIO2, DNAJA1, DNAJB1, DNAJB4, DNAJB6, DNAJC12, DPT, DSP, DST, DUSP1, EDNRB, EFEMP1, EFEMP2, EGR1, EIF5, ELF3, ELN, EMILIN1, EMP1, EREG, ETS2, EVI2B, EZR, FABP5, FAP, FBXO32, FCER1G, FGF2, FGL2, FILIP1L, FKBP10, FKBP4, FN1, FOS, FOSB, FST, FSTL3, FXR1, FXYD1, FXYD5, FYB1, FYN, G0S2, GADD45A, GADD45B, GADD45G, GALNT2, GEM, GNG11, GOLPH3, GPM6B, GPR155, GPR183, GPRC5A, GPX3, GPX8, GREM1, GRP, GSN, GZMB, H2AZ2, H3-3A, HAS1, HBEGF, HES1, HEXIM1, HLA-B, HLA-C, HLA-DMA, HLA-DPA1, HLA-DPB1, HLA-DQA1, HLA-DQB1, HLA-DRA, HLA-DRB1, HMGB2, HMGCS1, HMGN2, HNRNPM, HOPX, HSD11B1, HSP90AA1, HSP90AB1, HSPA1A, HSPA1B, HSPA2, HSPA6, HSPA8, HSPB1, HSPD1, HSPE1, HSPH1, HTATIP2, HTRA1, HTRA3, ID1, ID2, ID3, IER2, IFI27, IFI6, IFRD1, IGF1, IGFBP2, IGFBP3, IGFBP5, IGFBP6, IGFBP7, IL13RA2, IL1B, IL1R1, IL33R, IL7R, IMP3, INHBA, INTS6, IRF1, IRS2, ISG15, ISG20, ISLR, ITGB1, ITGB8, JUN, JUNB, JUND, KLF10, KLF2, KLF4, KLF6, KLRB1, KRT8, KYNU, LAMP2, LAPTM5, LBH, LEPROTL1, LGALS1, LGI4, LIF, LMNA, LOX, LOXL1, LRRC17, LSM14A, LUM, LY6E, LYZ, MAFB, MAP1B, MARCKS, MARCKSL1, MATN2, MDK, MFAP2, MFAP5, MGP, MGST1, MLF1, MMP1, MMP10, MMP11, MMP14, MMP2, MMP3, MRPL18, MRPS6, MT-CO2, MT1M, MT1X, MTURN, MXRA8, MYC, MYL6, MYL9, MYOC, MYOT, NBL1, NCOR2, NDRG2, NDUFA1, NDUFB11, NDUFS6, NGFR, NICOL1, NKG7, NNMT, NOVA1, NPTX2, NR4A1, NREP, NRN1, NRXN1, NUDC, OGN, OST4, OSTC, P4HB, PALLD, PCMT1, PCOLCE, PCOLCE2, PCSK2, PDK4, PDLIM2, PEG10, PET100, PHLDA1, PHPT1, PI16, PLA2G2A, PLAC9, PLP1, PLPP1, PMEPA1, PMP22, POLR2I, POLR2K, POSTN, PPDPF, PPIB, PPIC, PPP1R10, PPP1R15A, PPP2R5C, PRDM1, PRNP, PROCR, PRRG4, PSENEN, PTGDS, PTGES, PTGES3, PTGS2, PTK2, PTMS, PTPRC, PTTG1, PTX3, RAB11FIP1, RAB2A, RABAC1, RARRES2, RASD1, RCAN1, RCN3, RDX, RGS1, RGS2, RGS3, RGS5, RHOB, RHOBTB3, RICTOR, RPL37, RRAD, RRBP1, RSRC2, S100A4, S100A9, S100B, SAMSN1, SARAF, SCARA5, SEC11C, SEMA3B, SERF2, SERPINF1, SERPINH1, SERTAD1, SFRP2, SFRP4, SGK1, SLC38A2, SLPI, SMCHD1, SOCS3, SOD1, SORBS2, SOX2, SOX4, SPARC, SPATS2L, SPINT2, SPOCK2, SPON2, SPP1, SPRR3, SRGN, SRP9, SRRM1, STIP1, STK4, STMN1, STMP1, SULF1, SVIP, SYTL3, TAF7, TAGLN, TALDO1, TARS1, TAX1BP3, TBCB, TBX3, TCIM, TENT5A, TFF3, TFPI2, TGFBI, THBS2, THY1, TIMP2, TM4SF1, TMSB10, TNC, TNFAIP6, TNXB, TOB1, TPM1, TPM2, TPM4, TPPP3, TRA2B, TRIB1, TSC22D1, TSC22D3, TSPO, TTLL7, TUBA1A, TUBB2B, TWIST2, TYROBP, UAP1, UBB, UBC, UBD, UBL5, UFM1, VCAN, VKORC1, WFDC2, YWHAZ, ZBTB38, ZFAND2A, ZFAND5, ZFP36, ZFP36L2, ZNF331

Column: 41467_2021_27599_MOESM3_ESM.xlsx-Data_S1B_CD4_DEgenes-gene
Caption: distinct repertoire of extracellular matrix (ECM) proteins (Fig. 2C–D, Supplementary Fig. 6A, Supplementary Data **1A**)  Dataset 1
Genes (531): ABI3, ABLIM1, ABRACL, ACOT9, ACP5, ACTB, ACTG1, ADAM19, AHR, AKAP13, AKNA, ALOX5AP, ANKRD28, ANXA1, ANXA2, ANXA5, ANXA6, APBB1IP, APLP2, ARHGDIB, ARL6IP1, ARL6IP5, ARL6IP6, ARPC1B, ARPC2, ARPC3, ARPC5, ARPP19, ASB2, ASF1A, ATOX1, ATP1B3, ATP5F1A, ATP5F1B, ATP5F1C, ATP5F1E, ATP5IF1, ATP5MC2, ATP5MC3, ATP5ME, ATP5MF, ATP5MJ, ATP5PF, ATP6V0E1, B2M, BACH1, BATF, BBLN, BCAS3, BHLHE40, BST2, BTG3, BTLA, BUB3, BUD31, CACYBP, CALM3, CAMK4, CAP1, CAPG, CAPZB, CARD16, CASP1, CASP4, CAST, CCDC167, CCDC50, CCR6, CCR7, CD2, CD226, CD247, CD27, CD28, CD3D, CD3G, CD48, CD52, CD55, CD58, CD63, CD74, CD82, CD8A, CD96, CD99, CDCA7, CFL1, CFLAR, CHMP5, CHN1, CKLF, CLEC2D, CLIC1, CLTA, CMSS1, CMTM7, CNIH1, COPE, CORO1A, CORO1B, COTL1, COX17, COX5A, COX5B, COX6A1, COX6B1, COX6C, COX7A2, COX7B, COX8A, COXFA4, CPM, CRELD2, CST7, CTLA4, CTSA, CTSB, CTSC, CTSD, CTSH, CTSL, CUTA, CXCL13, CXCR6, CYBA, CYRIB, DAPK2, DAPP1, DBI, DCXR, DDIT4, DEK, DNAJA1, DNAJC15, DNPH1, DUSP4, DYNC1I2, DYNLL1, DYNLRB1, ECH1, EEF1B2, EIF3J, ELOB, EMB, EML4, ENO1, EPSTI1, ETFB, ETS1, ETV7, EVL, FABP5, FAM174B, FAS, FIBP, FKBP11, FKBP1A, FKBP8, FOS, FOXP3, FTH1, FURIN, GALM, GAPDH, GBP2, GBP5, GCHFR, GK, GLIPR1, GLO1, GLRX, GMFG, GNG2, GNG4, GOLGB1, GPR155, GPR171, GPR65, GPSM3, GPX1, GRSF1, GSTK1, GSTO1, GZMB, H2AJ, H2AZ1, HCST, HDLBP, HERPUD1, HIF1A, HIGD2A, HLA-A, HLA-C, HLA-DMA, HLA-DPA1, HLA-DPB1, HLA-DQA1, HLA-DQB1, HLA-DRA, HLA-DRB1, HMGB2, HMOX2, HPGD, HSP90AA1, HSPA1A, HSPB1, HSPD1, HSPE1, HSPH1, HTATIP2, ICA1, ICOS, ID2, IFI16, IFI27L2, IFI6, IFITM2, IKZF2, IKZF3, IL1R2, IL2RA, IL2RG, IL32, IL7R, IL9R, IQGAP1, IQGAP2, ISCU, ISG15, ISG20, ITGB2, ITM2A, ITM2C, JAK1, JAML, JPT1, KDSR, KIF5B, KLF2, KLF3, KLRB1, KPNB1, LAG3, LAIR2, LAMTOR4, LAT, LAYN, LBH, LCK, LGALS1, LGALS3, LGALS8, LGMN, LIMA1, LIMD2, LITAF, LMO4, LPXN, LRPAP1, LRRN3, LSP1, LY6E, MAF, MAGEH1, MAP1LC3B, MAP2K3, MAP3K4, MAT2B, MDH2, METTL8, MFHAS1, MGAT4A, MIS18BP1, MKRN1, MRPS21, MRPS34, MRPS6, MT1E, MT2A, MTHFD2, MX1, MYC, MYH9, MYL12A, MYL6, MYL6B, MYO1F, NAA50, NAP1L4, NCOR2, NDUFA1, NDUFB1, NDUFB10, NDUFB3, NDUFB4, NDUFC2, NDUFS6, NDUFV2, NEDD8, NIBAN1, NICOL1, NINJ1, NMB, NOP10, NOP53, NOP58, NR3C1, NT5C3A, NUDT21, NUDT5, NUSAP1, OAS1, OAZ1, ODF2L, OPTN, OSTF1, PABPC1, PAIP2, PAK2, PARK7, PASK, PBXIP1, PCLAF, PDCD1, PDCD4, PERP, PET100, PFDN4, PFN1, PGAM1, PGK1, PGM2L1, PHLDA1, PHPT1, PIK3R1, PIM2, PKM, PLAC8, PLIN2, PMAIP1, POLR1D, POMP, POU2F2, PPM1G, PPP1CA, PPP1R7, PPP2CA, PRDM1, PRDM2, PRDX1, PRDX2, PRDX5, PSMA1, PSMA5, PSMB1, PSMB2, PSMB8, PSMB9, PSMD4, PSME1, PSME2, PTMS, PTPN13, PTPN22, PTRHD1, PTTG1, PYHIN1, RAB11FIP1, RAB9A, RAC2, RAP1A, RAP1B, RASGRP1, RBMS1, RBPJ, RCBTB2, REEP3, REEP5, REL, RGS1, RHOA, RHOF, RHOG, RNF145, RNF19A, RNF213, ROMO1, RORA, RPL10, RPL10A, RPL11, RPL13, RPL13A, RPL14, RPL18A, RPL19, RPL21, RPL23A, RPL27A, RPL3, RPL30, RPL31, RPL32, RPL34, RPL35A, RPL36A, RPL38, RPL39, RPL7, RPL9, RPLP2, RPS10, RPS12, RPS13, RPS14, RPS18, RPS20, RPS23, RPS25, RPS27, RPS27A, RPS27L, RPS3, RPS3A, RPS4Y1, RPS5, RPS6, RPS8, RTKN2, S100A11, S100A4, S100A6, SAMSN1, SAT1, SC5D, SCAND1, SDF4, SEC11A, SEC11C, SELENOT, SELL, SELPLG, SERF2, SF3B6, SH2D1A, SH3BGRL, SH3BGRL3, SH3KBP1, SIRAL2, SIRPG, SKAP1, SLC1A4, SLC3A2, SMAP2, SMCHD1, SMCO4, SMIM3, SMS, SNRPG, SOD1, SOX4, SP100, SPATS2L, SQSTM1, SRGN, SRP14, STARD7, STAT1, STING1, SUB1, SUMO1, SUMO2, SYTL2, SYTL3, TALDO1, TANK, TAP1, TBC1D4, TCEA1, TERF2IP, TGFB1, THADA, TIFA, TIGIT, TIPARP, TMBIM4, TMBIM6, TMEM167A, TMEM258, TMEM50A, TMEM59, TMSB10, TNFRSF18, TNFRSF1B, TNFRSF4, TNFRSF9, TNIP1, TOB1, TOX, TPI1, TPT1, TRAF3, TRAT1, TSHZ2, TSPAN5, TSPO, TXN, TYMP, UBC, UBE2K, UBE2L3, UBE2L6, UBE2N, UBL5, UCP2, UQCR11, USP48, VAMP5, VIM, WIPF1, WSB1, YWHAE, ZBTB38, ZC2HC1A, ZCRB1, ZEB2, ZFAND5, ZFP36L2, ZNF281, ZNF706
